Paper: PMC5961503
Source: Rummagene, which extracts columns of genes from supplementary tables. Genes are given as human symbols even where the study used another organism, and not in the table's order.

Column: NIHMS962902-supplement-2.xlsx-Table_S1-Unnamed_1; NIHMS962902-supplement-4.xlsx-Table_S3-TABLE_S3_Ridge-regression_analysis_using_276_DDR_genes_and_cancer_types_as_covariates_to_predict_HRD_score_Related_to_Figure_3
Caption: DNA damage response genes that were used to facilitate parsimonious pathway representations and analyses (**Table S1**)
Genes (273): RAD50, FANCM, RECQL4, MLH3, NSMCE2, APLF, RAD18, EXO5, KAT5, RAD51C, RPA1, PARG, UBE2N, MUS81, POLH, GTF2H3, XRCC4, NEIL3, MNAT1, PARP4, XRCC2, WRN, TOP3B, GTF2H1, WDR48, PALB2, CDC25A, POLG, SMARCAD1, RAD54B, PPP4R4, POLI, GTF2H4, SOX4, MLH1, RECQL, ABRAXAS1, RIF1, POLQ, XRCC1, PLRG1, UBE2B, SETMAR, RFC3, DCLRE1B, DDB1, FAN1, NSMCE4A, XRCC6, BRCC3, RBX1, RNF4, CETN2, GTF2H2, YWHAG, MSH2, ALKBH3, OGG1, UBE2A, MORF4L1, POLM, NABP2, RFC1, SHPRH, POLD4, DCLRE1A, BRCA2, RBBP8, POLD1, ZSWIM7, REV1, HELQ, RNMT, RAD9A, CLK2, ALKBH1, ELOB, ERCC2, POLL, APEX1, SMUG1, BRCA1, CHEK2, MUTYH, MRE11, RFC2, POLE, RAD51, DCLRE1C, DNA2, NEIL1, POLE4, ENDOV, PTEN, TDP1, GADD45G, UVSSA, HMGB2, RMI2, SWI5, PLK3, PARPBP, SMC5, ATRX, TCEA1, CUL5, RAD51B, LIG4, UIMC1, ERCC6, APEX2, PER1, XRCC3, MSH3, SLX4, FANCG, RNF169, RAD54L, BLM, ALKBH2, ERCC5, LIG1, FEN1, RMI1, TDG, SLX1A, ATM, FANCF, RTEL1, EME1, SMC6, CHEK1, SWSAP1, HES1, TOP3A, REV3L, ERCC4, POLK, XPA, RNF168, POLE2, POLE3, PARP1, UBE2T, RAD23A, YWHAB, RAD1, RNF8, CHAF1A, CDC5L, ASCC3, MPG, UNG, FAAP24, FANCC, DUT, HLTF, POLN, MDC1, BABAM2, XPC, POLA1, PMS2, RPA4, RECQL5, MBD4, RDM1, NTHL1, PCNA, TDP2, FAAP100, RRM2B, GEN1, MMS19, NBN, CDK7, PARP3, IDH1, RAD52, TTK, HERC2, PPP4R2, FANCI, BCAS2, SMARCC1, DDB2, PARP2, NUDT1, RFC5, MAD2L2, PAXIP1, TOPBP1, RAD9B, PRKDC, FANCE, ERCC3, POLD3, SMARCA4, DMC1, RPA3, LIG3, SPO11, MGMT, TP53, NUDT18, ERCC8, UBE2V2, POLD2, CCNH, MPLKIP, EID3, EXO1, FANCD2, XAB2, RAD23B, NUDT15, RRM2, CUL4A, YWHAE, ERCC1, AEN, TYMS, DNTT, CDC25C, TELO2, ELOA, ATR, ELOC, RAD17, PNKP, TREX1, PMS1, GTF2H5, PPP4C, FANCL, GADD45A, POLB, APTX, NFATC2IP, CDC25B, HFM1, WEE1, EME2, BARD1, TREX2, NSMCE3, SLX1B, NSMCE1, MSH6, MRPL40, CUL3, RAD51D, NHEJ1, USP1, SPRTN, PRPF19, HUS1, FANCB, FAAP20, INO80, XRCC5, TP53BP1, BABAM1, RFC4, PPP4R1, RRM1, ATRIP, HMGB1, H2AX, FANCA, NEIL2, RPA2, BRIP1

Column: NIHMS962902-supplement-2.xlsx-Table_S1-Unnamed_3
Caption: DNA damage response genes that were used to facilitate parsimonious pathway representations and analyses (**Table S1**)
Genes (32): ERCC2, SHPRH, UBE2A, UBE2V2, SLX1A, NUDT18, RAD51D, ERCC3, RAD51C, PAXIP1, TDP2, SMARCA4, UIMC1, XRCC5, PALB2, NUDT1, HLTF, UBE2T, FANCI, ERCC5, UBE2B, RAD51, RAD51B, NUDT15, FAAP100, XRCC6, WDR48, REV1, RDM1, XRCC2, SMARCAD1, RBBP8

Column: NIHMS962902-supplement-2.xlsx-Table_S1-Unnamed_6; NIHMS962902-supplement-2.xlsx-Table_S1-Unnamed_8
Caption: DNA damage response genes that were used to facilitate parsimonious pathway representations and analyses (**Table S1**)
Genes (276): POLQ, UVSSA, RRM2B, SETMAR, NBN, ERCC3, RPA1, RMI2, PPP4R2, POLI, RPA2, RNF168, DDB2, PARP1, NUDT18, TOPBP1, RFC2, POLE2, MGMT, PNKP, OGG1, ERCC6, NUDT1, RAD51D, SPRTN, WEE1, USP1, POLD1, RAD1, ENDOV, FANCG, PLRG1, XRCC1, ERCC8, FANCL, TDP1, TREX2, CDC25B, GADD45G, SEM1, ELOC, EME2, TDP2, RAD17, EID3, XRCC2, SMUG1, XRCC6, HMGB2, XPC, MSH2, UBE2V2, LIG4, GEN1, KAT5, RECQL, FANCD2, CENPS, RRM1, CLK2, CDC25A, PMS1, XRCC3, PMS2, UIMC1, HERC2, RAD9B, YWHAE, CDC25C, GTF2H2, FANCI, SLX1B, TREX1, EXO1, SPO11, UBE2A, RAD23A, SMARCAD1, IDH1, POLE4, TTK, MORF4L1, RNF4, FAN1, FEN1, RDM1, NSMCE2, DCLRE1A, CUL5, POLE, RNMT, POLE3, PRKDC, XAB2, RRM2, TP53, TYMS, POLD4, ERCC2, TDG, BLM, PER1, RNF169, MUS81, NTHL1, ZSWIM7, APEX2, FANCA, RECQL4, NEIL2, BRCC3, DNA2, TCEA1, FAAP24, MBD4, PARP3, XRCC5, BRCA1, ERCC4, ALKBH3, MSH3, POLM, PARP2, GTF2H5, NEIL1, SOX4, RFC4, RFC5, MRPL40, SLX4, DCLRE1C, ERCC5, PAXIP1, AEN, NFATC2IP, FANCB, REV1, RPA3, PCNA, ATRX, SLX1A, PPP4C, PARPBP, FAAP100, REV3L, ALKBH2, APTX, UBE2B, RBX1, CDC5L, PARG, MRE11, DCLRE1B, PALB2, RMI1, RAD23B, WRN, RAD18, YWHAB, PPP4R1, NSMCE3, XPA, CETN2, PRPF19, SMC6, MMS19, ALKBH1, SMC5, H2AX, BARD1, POLN, APEX1, CDK7, TP53BP1, RAD54B, FANCF, SWSAP1, HLTF, POLL, PARP4, MUTYH, SWI5, FANCE, ELOA, APLF, GTF2H3, CENPX, TOP3B, SMARCC1, POLG, TELO2, MLH1, HFM1, NHEJ1, UBE2T, MAD2L2, GTF2H4, ATM, UBE2N, PPP4R4, POLD2, MDC1, CUL3, HES1, ABRAXAS1, RAD51C, FAAP20, NEIL3, INO80, EXO5, RTEL1, POLA1, CHEK2, CCNH, NABP2, RIF1, RFC3, NSMCE1, XRCC4, DDB1, RAD54L, BRCA2, HMGB1, RAD51, LIG3, HUS1, NSMCE4A, ATRIP, SMARCA4, GADD45A, NUDT15, DNTT, ERCC1, ATR, MPLKIP, RFC1, FANCC, MSH6, DMC1, GTF2H1, RAD51B, POLD3, YWHAG, POLK, BABAM2, RNF8, RPA4, PTEN, FANCM, ELOB, SHPRH, RBBP8, ASCC3, UNG, DUT, BRIP1, PLK3, RAD52, TOP3A, POLB, MLH3, MNAT1, CUL4A, CHEK1, CHAF1A, BABAM1, BCAS2, RAD50, MPG, RECQL5, EME1, HELQ, POLH, WDR48, LIG1, RAD9A

Column: NIHMS962902-supplement-2.xlsx-Table_S1-Unnamed_10
Caption: DNA damage response genes that were used to facilitate parsimonious pathway representations and analyses (**Table S1**)
Genes (47): APTX, NEIL2, POLE4, POLD2, PARP3, PNKP, UNG, POLD1, POLK, RFC3, HMGB1, PCNA, POLL, RFC5, XRCC1, WRN, TDP1, NEIL1, MBD4, PARP2, FEN1, NTHL1, POLE2, SMUG1, RFC1, RFC2, APEX1, APEX2, POLD4, MUTYH, POLD3, HMGB2, APLF, OGG1, ALKBH1, PARG, MPG, TDG, RFC4, NEIL3, PARP4, POLB, LIG3, PARP1, POLE3, LIG1, POLE

Column: NIHMS962902-supplement-2.xlsx-Table_S1-Unnamed_11
Caption: DNA damage response genes that were used to facilitate parsimonious pathway representations and analyses (**Table S1**)
Genes (51): POLD3, RPA3, XPC, MNAT1, RBX1, ERCC1, ERCC3, RFC5, CUL5, RPA4, CUL3, RFC1, XPA, XAB2, DDB2, POLD4, RAD23A, RFC3, RFC2, GTF2H2, RPA2, ELOB, POLD2, CCNH, RAD23B, POLE, GTF2H4, GTF2H5, MMS19, TCEA1, ERCC8, LIG1, POLD1, DDB1, ERCC6, GTF2H1, CETN2, POLE3, POLE4, ERCC5, RPA1, ERCC4, CDK7, ERCC2, RFC4, CUL4A, PCNA, POLE2, GTF2H3, ELOC, UVSSA

Column: NIHMS962902-supplement-2.xlsx-Table_S1-Unnamed_12
Caption: DNA damage response genes that were used to facilitate parsimonious pathway representations and analyses (**Table S1**)
Genes (24): POLD2, RPA1, RPA4, PMS2, RFC3, LIG1, EXO1, MSH3, PMS1, HMGB1, POLD4, RFC5, MLH3, RPA3, RFC2, MSH6, MLH1, MSH2, RPA2, POLD1, RFC1, RFC4, POLD3, PCNA

Column: NIHMS962902-supplement-2.xlsx-Table_S1-Unnamed_13
Caption: DNA damage response genes that were used to facilitate parsimonious pathway representations and analyses (**Table S1**)
Genes (39): ERCC4, FAN1, FANCB, FANCC, FANCG, BABAM2, WDR48, RAD51C, TELO2, XRCC2, TOP3A, FAAP20, MAD2L2, FAAP24, BRCA1, FANCM, FANCL, BARD1, RAD51, SLX1A, TOP3B, PALB2, BRIP1, FANCA, BLM, RMI1, HELQ, FANCE, FAAP100, FANCF, SLX4, ERCC1, USP1, FANCI, HES1, FANCD2, UBE2T, BRCA2, RMI2

Column: NIHMS962902-supplement-2.xlsx-Table_S1-Unnamed_14
Caption: DNA damage response genes that were used to facilitate parsimonious pathway representations and analyses (**Table S1**)
Genes (87): HELQ, RTEL1, POLH, MRE11, PARG, NSMCE1, KAT5, RMI1, RPA2, FEN1, RAD54B, RDM1, SLX1B, PALB2, RAD51B, MUS81, RAD52, UIMC1, TP53BP1, DMC1, BRCA1, HFM1, EME1, ZSWIM7, PPP4R2, PARP1, SMC5, RAD50, POLD2, RFC1, RAD51D, PPP4C, H2AX, RECQL, RPA3, RFC4, RFC5, POLQ, SLX4, SPO11, RPA4, NSMCE4A, RAD51C, NBN, PPP4R4, POLD1, SWSAP1, NSMCE2, PARPBP, RAD54L, SLX1A, PARP2, INO80, NSMCE3, RPA1, BLM, DNA2, BARD1, XRCC2, FANCM, WRN, LIG1, SMARCAD1, SMC6, BRCA2, EID3, RAD51, RBBP8, XRCC3, NFATC2IP, ERCC1, EME2, RECQL5, RFC3, PPP4R1, TOP3B, GEN1, RFC2, POLD4, TOP3A, RECQL4, EXO1, POLD3, PCNA, PAXIP1, BRIP1, RMI2

Column: NIHMS962902-supplement-2.xlsx-Table_S1-Unnamed_15
Caption: DNA damage response genes that were used to facilitate parsimonious pathway representations and analyses (**Table S1**)
Genes (23): RNF8, ABRAXAS1, NHEJ1, RAD50, MRE11, XRCC4, PARG, PRKDC, POLL, PARP3, POLM, XRCC5, RNF168, XRCC6, RIF1, PNKP, NBN, POLB, TP53BP1, PARP1, DCLRE1C, LIG4, DNTT

Column: NIHMS962902-supplement-2.xlsx-Table_S1-Unnamed_17
Caption: DNA damage response genes that were used to facilitate parsimonious pathway representations and analyses (**Table S1**)
Genes (20): POLH, MAD2L2, PCNA, POLN, HLTF, WDR48, UBE2V2, POLM, REV3L, UBE2N, UBE2B, POLI, POLB, POLQ, UBE2A, POLK, SHPRH, USP1, REV1, RAD18

Column: NIHMS962902-supplement-2.xlsx-Table_S1-Unnamed_18
Caption: DNA damage response genes that were used to facilitate parsimonious pathway representations and analyses (**Table S1**)
Genes (5): NUDT15, NUDT18, RRM1, NUDT1, RRM2

Column: NIHMS962902-supplement-2.xlsx-Table_S1-Unnamed_19
Caption: DNA damage response genes that were used to facilitate parsimonious pathway representations and analyses (**Table S1**)
Genes (65): IDH1, CHEK1, ATRX, BRCC3, HUS1, SLX4, SWI5, EXO5, ATM, PRPF19, BCAS2, YWHAG, TREX1, PLK3, RNMT, CHAF1A, PER1, RIF1, SMARCC1, DUT, SPRTN, RRM2B, YWHAE, RAD9B, MRPL40, ATRIP, BABAM1, ENDOV, TOPBP1, DCLRE1A, PTEN, MORF4L1, SOX4, HERC2, CLK2, CDC25C, TDP2, TTK, MPLKIP, TREX2, YWHAB, TYMS, RAD17, RAD1, GADD45G, CDC5L, CDC25B, ATR, CHEK2, TP53, SMARCA4, RAD9A, POLG, CDC25A, GADD45A, POLA1, WEE1, MDC1, NABP2, SETMAR, RNF4, PLRG1, AEN, DCLRE1B, RNF169

Column: NIHMS962902-supplement-2.xlsx-Table_S1-Unnamed_20
Caption: DNA damage response genes that were used to facilitate parsimonious pathway representations and analyses (**Table S1**)
Genes (8): APEX1, APEX2, POLB, FEN1, TDG, UNG, PARP1, TDP1

Column: NIHMS962902-supplement-2.xlsx-Table_S1-Unnamed_21
Caption: DNA damage response genes that were used to facilitate parsimonious pathway representations and analyses (**Table S1**)
Genes (10): XPC, POLE, POLE3, ERCC1, XPA, ERCC4, ERCC6, ERCC5, CUL5, ERCC2

Column: NIHMS962902-supplement-2.xlsx-Table_S1-Unnamed_22
Caption: DNA damage response genes that were used to facilitate parsimonious pathway representations and analyses (**Table S1**)
Genes (8): PMS2, MSH6, MSH2, EXO1, MLH1, MSH3, PMS1, MLH3

Column: NIHMS962902-supplement-2.xlsx-Table_S1-Unnamed_23
Caption: DNA damage response genes that were used to facilitate parsimonious pathway representations and analyses (**Table S1**)
Genes (8): UBE2T, FANCM, FANCD2, FANCI, FANCA, FANCL, FANCB, FANCC

Column: NIHMS962902-supplement-2.xlsx-Table_S1-Unnamed_24
Caption: DNA damage response genes that were used to facilitate parsimonious pathway representations and analyses (**Table S1**)
Genes (20): TOP3A, SLX1A, RAD51, BARD1, XRCC2, EME1, BRCA1, GEN1, BRCA2, PALB2, BLM, TP53BP1, BRIP1, MUS81, RAD50, XRCC3, RBBP8, MRE11, RAD52, NBN

Column: NIHMS962902-supplement-2.xlsx-Table_S1-Unnamed_25
Caption: DNA damage response genes that were used to facilitate parsimonious pathway representations and analyses (**Table S1**)
Genes (8): NHEJ1, POLM, POLL, XRCC5, XRCC6, LIG4, XRCC4, PRKDC

Column: NIHMS962902-supplement-2.xlsx-Table_S1-Unnamed_27
Caption: DNA damage response genes that were used to facilitate parsimonious pathway representations and analyses (**Table S1**)
Genes (5): REV3L, POLQ, SHPRH, REV1, POLN

Column: NIHMS962902-supplement-2.xlsx-Table_S1-Unnamed_28
Caption: DNA damage response genes that were used to facilitate parsimonious pathway representations and analyses (**Table S1**)
Genes (9): TREX1, ATM, ATR, MDC1, TOPBP1, ATRIP, CHEK2, RNMT, CHEK1

Column: NIHMS962902-supplement-3.xlsx-Table_S2-TABLE_S2_Evaluation_of_DDR_genes_as_potential_cancer_gene_drivers_Related_to_Figure_S2
Caption: analyses of one or more individual cancer type as well as in PanCanAtlas analyses (**Table S2**)
Genes (48): SWI5, REV3L, CLK2, MSH3, IDH1, BRCA1, ATM, TP53BP1, CUL3, ATRX, FANCB, BRCA2, ERCC6, TREX2, POLQ, WRN, PTEN, POLE, PPP4R4, CHEK2, FANCM, TTK, CDC25C, TP53, RAD50, POLD1, MSH6, UBE2V2, SLX4, ELOC, BRIP1, ERCC2, SMARCA4, ATR, RECQL, MSH2, SOX4, LIG4, HFM1, RFC4, UBE2A, RFC1, ATRIP, HERC2, SHPRH, RPA4, BABAM2, PRKDC
